Gene lists read by software from the paper's tables and supplementary files (Rummagene). Names were converted to human gene symbols, whatever the organism studied; row order is not kept.

Genes (687): ASAP1 CCND2 ARHGAP1 USP47 PRR14L DDX17 KMT2C LRRC41 DKC1 RAB2B ATP8B1 ARHGEF25 KIF14 MYC RGPD8 CD34 DHX9 EPB41L1 ANAPC1 FASTK GNL3L PDE4DIP SZRD1 EPHB4 FIRRM LAMC1 CLTC PLEKHF2 ZCCHC14 SUN1 PRSS8 ATG14 PYGB ALDOA MAML1 AAK1 NFIB RELL1 FUBP1 DICER1 AKT2 IPO9 SLC35D1 ACCS MXD1 BRWD1 QSER1 ATP6V0D1 RTCA WDR47 SLC39A10 PLPP1 RFX7 C1S MBNL1 AKAP1 TP53INP1 INSIG1 CRIM1 NR2C2AP SRPK1 OTUD4 RFTN1 PHF20 CCNB1 WRN SERPINE2 MGA TOP2A TNFRSF10B RO60 TTC3 CPNE2 PGM2L1 PML IDI1 CHD9 GTF2I PARVA PHLPP2 DAD1 NCR3LG1 MAP3K12 ZNF672 ZCCHC2 CDK5R1 PKD1 ZNF25 RASGRF2 SRPX SACS ADIPOR2 PPP6R3 YTHDF2 PDRG1 CCDC126 LRP1 KDM7A RPS29 DAGLB TOR1A GRK3 ZSCAN25 DYNC1LI2 KBTBD8 SNIP1 TSPYL2 SERPINE1 R3HDM4 GFPT1 PPP6R2 COPB1 TBPL1 PTAR1 CNOT6 RAP2C CARHSP1 FANCA SUB1 VANGL1 AP1G1 STRN3 SIRT7 RNF10 CYBRD1 BMAL2 DCBLD2 RREB1 AP3D1 SEZ6L2 SLC11A2 ITGB5 EIF3F SEL1L3 GDI2 DCAF6 POMK ZFYVE26 PGGT1B PPP1R9A RRM2 AHCTF1 UBE3C MTMR1 FAM135A SLC44A1 ABCA1 UBQLN1 NEMF SNX13 STAT3 TEAD1 ZBTB4 NT5C2 PARP14 MEX3D GORASP2 MPHOSPH9 LATS2 R3HDM1 TWF1 FLOT2 SLC44A2 USP37 GIT2 ARL5A TNRC6A UBE2D2 MDFIC MBNL2 CNOT7 CAP1 TACC1 MRPS35 IER3IP1 ZNF217 SDHC TUBGCP5 CNOT8 NT5E PUM2 CEMIP2 ZNF587 HEG1 HGSNAT HCFC2 ATP2B1 CMTM6 FEM1C WNT3 MS4A1 SLC38A2 H6PD FOSL1 RAB5C MTMR9 GPR107 SKP1 SPTSSA HMBOX1 JDP2 BABAM1 CCNH PRDX3 POLE4 FBXO9 RPL14 ANKRD52 UGDH WDR1 DDX46 RFWD3 OCRL OTUD7B MFF RPN1 B4GALT5 PUF60 TCEA1 AGO1 WDR45B ABRAXAS2 C12orf75 IL6ST ATP6V0A1 CRY1 MREG NPEPPS ZDHHC7 DMTF1 SLC43A2 ITPA NAT10 TRIM28 DPY19L1 TMOD3 RPA2 RBMX SYNE1 ANKRD18A POLR1F HPRT1 SMAD5 UBR1 LRP6 USP33 ZNF638 PAN3 VPS13D TBC1D32 ANKRD28 TMEM50B NCAPD2 KATNAL1 MLEC PIK3R1 SLF2 DEPDC1 AP3B1 MPPED2 SBNO1 GDF15 KMT2A RAP1A NCBP1 LNPEP CCNA2 DYRK2 APOB TYW1 EIF5B PIGK ZNF250 TTN ZC3H12C CNIH4 ZNF12 SOAT1 ABHD3 NCKAP1 MAML3 IGFBP5 DENND2D FRYL GPRC5A MAP4 ABL2 DYNLL2 ISG20L2 HECTD1 CALM2 IGF2BP1 LRIG1 GAREM1 FYCO1 POLDIP3 SUPT16H ZNF124 GADD45B EML1 KMT2E USPL1 TET3 CNTN1 ATG2B RC3H1 URB1 TAF1D NUP188 CAPRIN2 DYNC1H1 CUX1 UBE4B STX16 TLN1 EPB41L5 RBPMS PANK3 IL2RG DCUN1D4 CCNY HSD17B11 RGPD6 GGA1 ATP6V0E1 CMTR2 PPP6R1 HADHA ATAD5 PALM2AKAP2 DCTN3 RALGPS2 HEATR1 IFITM1 C2orf68 CKMT1B SESN2 DCP2 INO80D RBBP8 CLSTN3 LMTK2 NCOA7 TIMM23 DIP2B PIGS GDA RASGEF1A PPFIBP1 EDN1 PKP4 XRN1 DDX6 SFT2D2 STX6 PHC3 SLC35F5 IRF1 PTPN14 SLC12A2 LONP2 SLIT2 RMND5A ZNF652 CBFB YIPF5 ITPRIPL2 SPTY2D1 ELL2 TAOK1 CNOT1 RNF38 MAFG CKMT1A LCLAT1 EIF4E2 AFG3L2 SNX5 GNAI2 APMAP CANX FN1 FMNL2 SLC12A8 CCT6A ERC1 KRR1 SLC39A8 WDR33 RNPEPL1 TIMP2 ZNF292 CAPRIN1 C2orf15 TES SMOC1 DIPK2A SLC25A32 TRIM4 SRSF2 PDP2 ATXN3 AGFG1 TMEM167B PTPDC1 RBM34 TRIO JMJD1C HIPK1 UBAP2L TNS1 LPAR1 SLC8A1 RASSF3 DHRS3 ST3GAL6 CLIP1 JMY ACBD3 ABL1 ZNF738 MYBL1 NFATC3 SMAD4 KLHL42 INO80 STAU1 SLC35B4 FBXO28 BLCAP ZSWIM6 CIP2A PTPRB MMGT1 BTBD7 NPTX1 RAB3GAP2 UBC LIPA SPOCK1 PIGV IGF2R ANKRD11 SLC39A6 GRB10 PEAK1 CDC73 TUBGCP4 TMEM94 SALL4 STIMATE PSME4 CDK19 TNPO1 TBC1D10B TBL1XR1 SMG1 HERC4 ANKIB1 GAPVD1 MTCL2 ITM2B ARF4 DCLK1 TANC1 EPC2 BOLA2 PHAX KBTBD4 HIVEP1 ADCY2 REEP4 MPHOSPH8 TMEM179B ALS2 DPYSL2 CAMSAP2 WRNIP1 PTK2 BRK1 GPT2 SERINC3 ZFPM2 UBR4 CSTF3 DUT GMFB HOXB3 EPS8 PTPN4 ATRAID PCNA ARL6IP1 PSEN1 CLN6 PAFAH1B1 POGZ SPTBN1 NKIRAS2 CD69 HHEX ERBB3 CREB3L2 PSMD11 LAMP2 FAM216A SLC7A11 TEK SIX4 WEE1 KDELR2 PAFAH1B2 FLAD1 CNOT11 ADI1 COX10 AKAP11 IRF8 UBN2 PRKD3 ARRDC3 ARPC1A CDKN1A CDV3 VMP1 MAP1B NCKIPSD SCAF11 PRNP POLE BTBD3 BLTP2 ERP44 RSPRY1 PKN2 HNRNPL SP1 PDSS2 NBEAL2 ZEB1 MAP3K20 NSD1 DYNC1I2 USP24 CRAMP1 TMEM250 TMEM9B TRIM37 RAPGEF6 GPBP1L1 CNPY3 EFR3A TRPM7 MGAT2 TPP1 FBXW2 MED6 SMARCD2 ACSL4 ZNF417 SPG11 RAB34 HSPA8 RDX ERAP1 CSK PRRG4 IPO4 PSD GRINA NRBF2 LRRK2 SACM1L NR6A1 DCAF8 RABGAP1 CAMKV MYADM SYT4 ZMAT3 NFYA MSMO1 ZDHHC17 EYA3 DENND6A NIPA1 CCNF CMPK1 MDM4 ABCC5 CNIH1 MTMR10 ZNF800 TEX261 ELK3 ASH1L ATP11B LBR TTC14 KIF13A NOB1 RGPD4 CDC50A DEF8 OSBPL11 CUL5 CLCN3 SERTAD2 DGKE SLC7A5 PTPRG NACC2 ZBTB44 TCFL5 HIRA MET SMYD2 IVD MBNL3 FBXW11 ARHGAP5 SRRM2 SDC4 CUL3 PRELID3B LONRF1 TENT5B SETD2 ARHGEF11 ZNF275 ELMO2 DST CBY1 ZBTB18 TMEM87B KLF6 TRAPPC4 MYCBP2 PEA15 RANBP2 NAA30 ABHD10 RUNX1T1 EDIL3 SPART TRAP1 POP7 ZNF337 KLF13 DSG2 PI4KA NAV2 RNF145 ATXN1 EIF3H ARHGAP35 PARP1 RNF213 ANKRD50 TTBK2 PXDN TPRG1L GSK3B FRMD6 CHTOP BEX3 CTBP2 CDK2AP2 RDH11 WWP1 TLCD4 PSAP SRSF7 ZNF678 KIAA1191 RHOT1 OTUD3 DGKH HADHB ASIC1 AKAP13 DHX34 KDM5B CEP55 NOL11 ASPM GMPPA
Column: pone.0311130.s007.xlsx-miR-130a-3p-circRNA-Unnamed_3

Genes (406): CDC14B IGFBP5 SLC39A6 LLGL1 ADAM23 DRAM1 PKP4 ZNF462 SF1 SLC25A32 QSER1 AGT FAM216A NOP58 SESN2 ARHGDIA ANXA6 DPP8 DCP2 MTMR9 TBX2 ZBTB44 TBC1D5 NSD2 SBNO1 CELSR3 RGPD8 WDR6 TXNRD1 MKRN2 ZFYVE26 FAM53B ZFHX3 NDUFV1 STK40 MTHFD1 TNKS NPTN TMEM167A GRB7 CEP250 DYRK1B DGCR2 IQGAP3 SELENON GOT2 SLC7A5 SQLE AHNAK PFKM SMC1A NISCH SH3BP5 CYB561A3 KLC2 TMEFF2 ZDHHC3 SMARCAL1 OAZ2 NTN1 ROCK1 MCM2 SPAG5 SMG5 VCP REEP4 D2HGDH TYMS TMEM131 NAT14 RREB1 ZEB1 SCAMP3 SLC25A24 SLC38A10 TMED7 YKT6 ASXL1 PPWD1 TMEM181 SLX9 ACAD9 AXL TENM2 PRPF6 PSMC3 MXRA7 DIAPH1 ARPC1B NDST1 POLR2C ZNF253 CTAG2 CHMP6 ICE1 FLNC MAP7D1 ATP13A1 RNF44 PHIP GOPC MBNL3 ROCK2 PLEC MGLL RYK GAN DMD YY1AP1 ADCY3 POLR1B ADNP ANKRD17 MTF2 CEP350 ASPHD1 TSPAN17 LMTK2 NUDCD3 RMND5A CSNK2A1 ATIC CTNND1 IGFBP4 ZDHHC24 RARG SH3PXD2B SRGAP1 RRP9 MAP4K3 KPNB1 COA4 MAP1S CDH5 DMKN CCND3 EIF4EBP2 MAGI2 NUDT18 CPS1 POR SGO1 ENSA NCOA4 NRP2 BLTP1 SETD5 PSMD7 MED27 WASF2 KRTCAP2 EIF3E FBXO11 SRF KDM5B FN1 MAP4K2 APLP2 CAPRIN1 HIRA PHACTR2 LRRC41 ATRNL1 STRAP TTC3 KDM5A PUDP OLFM1 RANGAP1 ANXA2 HMGCR CNOT1 GNB1 TTN VPS36 OBSCN PRR14L HDAC3 OGDH SPAG16 THUMPD3 ZNF292 TIMP1 CALD1 PSMB3 LANCL1 CCNT1 SIN3B MED13 VANGL1 DCLK1 IGF2BP1 SCAMP5 VASP RNF13 CSNK1D R3HDM1 ANAPC1 PRMT2 DICER1 IGSF3 WDR89 SMARCD2 RBM6 AKAP1 PIEZO1 DBNL AKAP8L MID2 LRBA TAGLN2 RPIA FASN ARF1 ZNF532 HILPDA HM13 LUZP1 LARS1 LMNA TRIM41 TXLNA RAB3D RUBCN CEMIP2 UBC AGTRAP PRNP INTS1 SH3BGRL ARHGEF2 ARHGAP5 BRWD3 YOD1 ACTN4 SCD FIGNL1 USP9X PFKL IFRD1 BTAF1 NCAPG METAP2 ENO2 SF3B2 IRF8 FBXL15 SLC48A1 SLITRK4 ADGRL3 VDAC1 CDK5R1 MCUR1 PPM1F GNB2 LIMK2 SH3GL1 TMEM101 EPB41L3 CANX CARNMT1 CSNK1E AGPS SLC9D1 NHSL1 GALK1 BAZ1B ABRAXAS2 RGPD6 DYNLL2 RPA2 FNTA MCM5 POLDIP3 MFN2 CBX5 CDS2 FLNA RFC1 FBXO28 USP34 HERC1 SRSF5 MEF2D EHD4 EMG1 KRT19 SATB1 PTRH2 IPO9 FHOD3 PLK2 PRCP MAPK14 SERPINB6 CHD9 HMGN4 CTDNEP1 APEH ZNF581 SRP9 UTRN DGKD TMEM50A SHTN1 SNRPB2 GOT1 HOXA9 APP SERTAD2 AP1G1 CACUL1 TMCC1 GLRX5 AFG3L2 PCED1A STRN INAFM1 RAB12 HIPK2 GRIPAP1 BRWD1 LAMP2 CYP51A1 ACLY RC3H1 DEF8 NMT1 FYN MLEC SP1 EPHA2 API5 ATL3 MMP24 SLC35B2 GPSM2 RRBP1 TIAM1 EP300 ATP8B2 RNASEH2A CREB5 SLC1A5 SAMD4A MSI2 KHNYN GPR107 ITSN1 GOLM2 BLTP3A CDK6 MED13L GID8 EZR DAZAP1 NLE1 CHD3 KDM6B ZNF142 NIPBL SUMO3 NASP GJC1 YLPM1 GTF2I VPS37C TRPC1 JUP PDCD11 RAB3GAP1 SREBF2 MTMR3 ARF3 PFAS MGAT1 MAT2A ZFHX4 UBAP2L EGLN1 ARL6IP4 S100A16 SCN8A RIMOC1 UCK1 KCTD2 DAP NUP43 EHD1 TUT1 NCLN ZNF697 RNF145 SNX25 ZXDC DPYSL5 RLF USP22 ZSCAN25 PPP1R15A LSM4 AVL9 DDX17 METTL25B ELAVL1 PPP6R1
Column: pone.0311130.s007.xlsx-miR-324-5p-circRNA-Unnamed_3

Genes (1837): A2M INS-IGF2 DAPK1 KCTD15 SLC33A2 USP9X CCND3 MAP1B SOD2 ATG4C DYNC1H1 MYBL2 TRIM37 OIP5 NSD1 CTNNAL1 PARP1 CANT1 RERE PIF1 PCOLCE PAFAH1B1 SLC4A7 TEX264 ADCY3 GIGYF1 NFAT5 SLC38A9 COX5B SF3B2 ZNF267 ACTN2 NTN1 UBR4 SCARB1 ARPP19 FAM91A1 FRS2 HDHD5 TRAF4 SLC25A39 ATXN7L3 EIF3C WDR82 GPC3 UNC119B ANKIB1 PTPMT1 PUM1 ANKEF1 SH3BGRL2 ATG13 PTTG1IP PRSS21 CDH13 GTF3C5 TET3 NRSN2 ANK2 PTBP2 ANK3 PPP3CB EPN1 RBM6 IVNS1ABP TEF AGRN TICRR MGAT1 WASF2 POLR2A DNAAF5 JKAMP XPO5 USP14 NARF ADH5 WNK2 PHIP AR BET1L DOP1B ZNF428 ZNF532 PPIF PAICS STX16 WLS PREB UBL3 EPS15 DNAJC5 SNRPB2 ZDHHC23 TMEM250 VANGL2 ABHD6 CAMKV ZNF8 SUCO HMGCR GLB1 HIC2 IPO7 CENPT ITGA5 SMNDC1 RANGAP1 LTBP4 PAPPA RBM39 SPTBN2 NUDT14 LRRC47 LGALS3BP RABGAP1 JUP KLC1 ERG28 BNIP3L SLC39A14 TTC23 COL6A3 DDX19B FBXO34 CCT2 CES2 GTPBP3 ACTR2 POLD3 IFFO1 APLP2 KMT2C LAMTOR1 DIAPH1 ACTB POLR3F SUSD6 GBF1 ARK2N AFG2A ARID2 MAP1A STOM SDHC STX1A CSDE1 POLR3E XKR8 SQSTM1 ADCY6 TTLL12 RNF122 CCT6A FAM174C MYORG HIRA RIMS3 STON2 IFNGR2 ANKHD1 KANSL2 UBOX5 RSBN1 ARHGDIA SLC6A8 HID1 LRCH1 FADS1 UBE4A HERC1 DNAJB4 RET EMC10 SHOC2 DHX8 INTS5 LRRC1 BOLA2 RAB3GAP2 BLTP1 ELP5 SRPRA BAHD1 COMMD2 HSP90AB1 SRPX TMA16 PLXNA2 DRAM2 LAMTOR4 RFWD3 CCNC GLMP CREM PLXNA1 CHIC1 GDI2 CLDN12 DDX3X ABHD17B PLXNA3 PLEKHG4 RTN3 CBFB TONSL ELOVL5 EPG5 GRB10 LY6E PPM1A DCAF15 SUMF1 SYNJ1 HGSNAT SRCAP ID1 MGLL KMT2A SCAF11 DNAJB11 ENO3 SEC31A TM9SF3 ALG2 FKBP1A CHEK1 ENTPD4 PIK3R1 CD59 NUCB1 TMEM219 BBS1 EFTUD2 SCARF2 SNRPA1 TSC2 TUBB4B NISCH EFEMP1 HOGA1 AREL1 IRF1 TMED10 KIAA0319L CSNK1E SIX4 ABCB6 AP2B1 UBR3 CLIP4 F2RL3 THSD4 SLC39A3 CABLES2 DUSP1 NLGN1 SGK1 ESPL1 ZKSCAN1 HTT AGAP3 FOXN2 DDX3Y LANCL1 ACTN4 GCN1 KCTD10 TNRC18 HECTD1 ECPAS FERMT2 ZMPSTE24 C1QTNF5 SERINC2 CHPF TPCN2 ZNF275 TSPAN4 VPS4A BECN1 FAM114A1 SCAP DCUN1D4 DDX54 ANKRD17 GORASP2 ACBD6 SNAP23 EDIL3 RAB29 ZXDC SEC61A1 SNAP47 ARFGEF3 ZNF346 CYBC1 ZNF585B TMED3 CDC27 MACF1 SLC19A2 HIPK1 VANGL1 SFXN1 XPO1 NPAS2 RAD52 NOB1 GSTP1 PPP2R1B ZNF652 VDAC3 ZFR CHCHD6 CDK13 TBC1D20 ACVR1B OXA1L VPS18 MRPS2 CREBBP TCFL5 NIPBL DCAKD SLC5A6 TNFRSF1A LRRC8B LMAN2 LYPLA2 MGAT4A AHNAK2 CCDC28A VAT1 CIC HTRA1 RHPN1 ZC3H15 TNS1 XPO7 IL1R1 EP300 CDK5R1 PMPCB SLC35E2B TNRC6C NOL11 HSPA5 HPS1 ETFA CXCL5 SCAMP5 LCP1 RTN4 BTAF1 TBC1D9 ARHGAP35 VPS50 IFI30 TIMP2 PPP4R3A ALAS1 PDIA4 AMMECR1 MAGED1 SH2D3C KDSR DCP2 MYCBP2 AMFR DPAGT1 PEX5 ERBB3 NAV1 NUP214 DDX60L NUP155 TBX2 HSPA4 RAB8B TGIF2 PRKCSH DYRK2 HARS1 SRRM2 TAOK1 TNFSF9 NSD2 PTPRZ1 TGFBR2 METTL25B LRRC59 RGMB SRSF2 SYNRG CALU TYRO3 OCRL DEF8 ZFAT KIDINS220 CPEB3 YARS1 DHX37 ASB13 FNTA ALDH1B1 PEDS1 IRAK2 EIF2S3 GNS CNOT6 ENTPD7 ATP13A3 DAGLB ABHD10 NNT TNPO3 CYB561A3 PIGO TMEM258 DYNLL2 NIPA1 RPAP1 SCAMP3 CPNE3 OBI1 TPCN1 LUZP1 ZBTB43 MPC1 SAR1A RIF1 SDF4 SLC38A5 LARP4B DAG1 RNF168 P2RY11 SUGT1 LRFN4 ZNF581 CYSTM1 UQCRC2 ERGIC1 CAD SON L1CAM USP42 LRRC41 SNCG BIRC6 SPTLC1 USP11 SPEN AGT GGA2 CUX1 C2orf68 MRPS10 RPA1 SLC26A6 CHAC1 PODXL DDX6 WDR33 TMEM94 DCTN1 COX5A N4BP1 PPME1 XPNPEP3 CABIN1 HMGXB4 SLC2A3 MTFR1 AK5 PLXNB2 HIGD2A SENP5 SALL2 TOP1 HEATR5A POLR2D FASN ZNF710 MRPL37 MRTFB PIK3CA RPLP2 RFXANK AIP ZRANB1 MCFD2 MFRP PTGFRN GGA3 EXOC1 SLC37A4 THUMPD1 CMTM6 PET117 IFT122 PHC3 C5orf24 DHX36 TBL3 HMBOX1 LRP1 SUZ12 RRM2B SRPRB ELOVL7 TPRA1 PTPRN COLGALT1 MCM7 FAF2 MIA3 AP1S2 YTHDF1 KRIT1 GPAT4 PHF19 LAMP1 NOTCH1 ZNF318 CHRM3 TMEM167B PAN3 TFRC P3H3 MANBAL ABCA3 ZFP36L2 RBM5 TET1 SLC29A2 SPCS3 SH3PXD2B SCARB2 TMEM245 PRKD3 FERMT1 NOL4L PHLPP2 DRAM1 SMARCA1 MCM6 ATP13A2 SMYD4 SVEP1 SLC19A1 MBTPS2 ROCK1 CDK6 COX8A DDR2 FBXW11 GPAA1 CNIH1 EFCAB14 PCDH1 TCTN1 SH3D19 MAGI3 MLEC MAP3K4 RNF13 TMED9 SLC25A15 RBM14-RBM4 SP4 CMSS1 PMP22 VMA21 CALR VPS26B RPLP1 FANCI NOP9 NSUN2 NRBP1 MMP15 SLC7A5 RBM4B PALM2AKAP2 DPYSL5 ADGRL3 DICER1 DGCR2 ARPC5 SAT1 ANKHD1-EIF4EBP3 SELENOS VKORC1 NUP205 IPO9 WDR47 CYBRD1 MRPL30 DRG2 SH3YL1 FBLN1 ADAM10 EIF4B YIPF2 PRKAB2 UCP2 HERPUD1 CREB3L1 ZFAND5 RYR2 MBNL1 RPS6KA4 SESN1 ADAMTSL1 SMARCD2 PDPK1 WDR6 UGGT1 ASH1L TMEM115 RHBDL1 PPP6R1 SHISA5 AK4 LRIF1 CDC25A E2F5 SEMA4B NDRG1 BTBD7 PHC2 SPTAN1 PRELID3B RPL27A CTDSP1 GIGYF2 C2orf42 PRCP JADE2 EFNB1 LATS1 DESI1 PEDS1-UBE2V1 PGD TTL KATNB1 YAP1 PLAT TNIP2 SPTBN1 PLEKHJ1 NDUFS8 CAPZA2 CD151 MYOF APLN LMTK2 IQSEC2 AMOTL2 SBNO1 KPNB1 SEMA6A NUAK1 MED14 SMARCA2 CLPX THRA PALD1 NF1 ANKRD28 ATP6V1A CELF1 CTDSP2 RNF145 TGFBRAP1 CDKN1A DHTKD1 BOD1L1 TRMT61A RAB3A TARDBP PACC1 IRS2 SND1 UST PPT1 RPS6 SESN2 TMEM259 DDAH1 GLO1 NCAPD2 MREG TGFBR3 TBC1D17 SIN3A WEE1 EGLN2 SDF2L1 TXN2 ATP6V0B IPO4 SMAD3 SUCLA2 PILRB STT3A SLC71A1 TMEM106C DIDO1 PPP6R2 FN1 ATP2C1 VCPIP1 CAND1 ANAPC13 PANK2 POM121 PTPN4 RARG ZDHHC4 PPP1R21 SLC7A6 TUBE1 SNRNP200 PPIH CTNNB1 TBCCD1 DCTN4 G6PD KIF1B EIF4G3 RAB8A SLC61A1 RBM47 ATP11A RARS1 FBXW4 FEM1C MATR3 NUAK2 C1R HMGA1 RABAC1 SF3B3 RNH1 ETS1 FAM120A MON2 GNB1 UBE2D4 ABCC1 MTCL2 ZFPL1 ATAD5 ZNF628 ODC1 ATG9A SLC35B2 MVP CREG1 CLN3 EIF3A RER1 HM13 ANAPC1 ZDHHC24 IL17RA PPP1R15A TXNDC5 SSU72 PPM1F ATP2B1 MICALL1 BRD3 CSNK1D PTCD3 ASAP1 RPS6KB1 B3GALNT2 DPYSL3 U2SURP LTBP3 GJA1 ARRDC2 YWHAH SLC36A1 POLR1A ELL EPB41L5 FARSA ATF7 IL10RB SLC22A23 MRPL19 AK2 TMEM101 ARF4 TKT TMEFF2 TP53INP1 ENAH ZBTB34 ELK4 ZBTB4 RNPS1 CENPI FGFR4 PLEKHG5 B3GAT3 MAP1S TSPAN3 TOMM34 AKAP1 MSN ALG3 TRIM2 RINT1 PEAK1 H2BC12 USB1 DPM2 FGFRL1 OXSM ZNF217 TMEM119 RDH11 TRABD ISG20L2 PIEZO1 ZFYVE1 KLHDC3 ZFX NAA38 REV3L RNMT NT5DC3 HNF4A ATL2 SHROOM3 TRIM35 TBC1D24 BLTP2 COL6A1 DLD NUP188 ABL1 PLEKHF2 NRDE2 FAM234A SMARCA4 FGF2 KIFAP3 LMF2 ZNF362 ZMYM4 CARD19 ANKRD13B BRK1 CDV3 AP3B1 DENND4B UCHL1 COQ6 STIMATE LAMB2 RTCB TRRAP TELO2 ASXL1 SLC3A2 LPCAT1 ARHGAP18 AKR1A1 IRAK1BP1 MYBL1 SLC41A3 CLSTN1 SRRM1 GIT1 ANXA11 ANKRD12 SIGMAR1 WNT5B LAMP2 BRI3 DOCK5 AHCYL1 ELL2 PHB1 PNPO MRPS6 WDTC1 PIM1 ATP13A1 POMGNT2 PNISR VAPB MACO1 ANKRD40 HSDL2 NPM1 HLA-DQA1 TCTN2 MYH9 TNFRSF21 SNX25 FAM171A1 EMD MKNK1 NOMO1 RBL2 TGM2 GNPTAB FLOT2 ACTR3 PPP2R1A ALDH2 PDP2 CTTNBP2 DENND6A SLC75A1 GRN GPSM2 PDLIM5 EXTL3 NELFB SNRNP40 PPIL1 SGTB CNOT11 PDCD6 HS3ST3B1 CACNA2D1 EIF1AX ARHGAP5 CD80 FNDC3B PLXNB3 SLC17A5 APP PCGF5 ARL2 SLC39A6 ATP6V0A1 LIMD1 SKI DHRS2 NCAPD3 TTC3 USP25 PROM1 NECTIN2 IFRD2 SCAMP4 TRIM33 ALDH16A1 IGFBP2 NPC1 TMEM59 DHCR7 MDFIC NOTCH3 CAPRIN1 PSMD2 PAFAH1B2 MTPN TNFRSF10B CSNK2A1 PROSER1 RPLP0 CLDN4 PIGS IREB2 FOCAD CKB SNRPB EARS2 ADAR COPB2 ZNF408 ARL8B CNTNAP1 CPT1A ABI2 RAP2C DCTPP1 SEMA4C BARD1 TMEM14A FHL2 B4GALT1 DVL1 GATAD2A CSE1L MAMSTR TMEM231 ENC1 GOLGA2 LDLR CASC3 SRSF11 GNB2 UPF1 LHFPL6 AMOT KIAA0232 TRPC4AP PELP1 QSOX2 PPM1K ATPAF2 IPO8 ADNP2 ATP6V0E1 COL1A1 CDK4 PLPP3 AAK1 CTDSPL CNPY3 POLDIP3 MTMR9 CEP152 CDC42 SP3 NDC1 SNTB2 USP34 ING5 PGRMC1 MICU1 ZBTB21 NPLOC4 GOT2 PRKAR2A DCAF8 TBPL1 STIM1 SLC38A1 IGFBP4 TANC2 SYPL1 AKAP10 RNF213 HAS2 ATAD1 PHF3 XPOT DNM1L PIK3R5 ZMAT3 INF2 CCNF NCKIPSD SPG11 RBM23 GPAT2 CAST ACSS2 TNRC6A MIEF1 RNF38 BHLHE40 SLC44A2 CRKL IP6K1 HSPA8 WAPL CLSPN SMYD5 TMUB1 SH3RF3 ALG12 FLNB CEP55 ZMYND8 PRKDC TUBA1A RHOV ASPM LPGAT1 NUDCD1 PI4K2B MGRN1 ATRN HSP90AA1 MTMR4 F2R ALB KIF5B CKAP5 SNX11 NUP210 AP1G1 HIC1 TBC1D13 PTPRB BNIP3 SYDE1 GNG12 TIMM10B SP1 RBM4 RAB22A STK40 VPS36 XPO6 NUP153 ZMYM1 SH3RF1 EIF2AK4 ATP8A1 PRKCI CCT3 SLC39A1 PRUNE2 RAPGEF1 WDR27 PRR13 PYGB NAT10 BCL9 ATP6AP1 GPX1 SLC35A4 DLC1 SLC26A11 CBX4 FBN1 ASB1 SOX6 NUP98 ARCN1 RANBP3 IGF1R POM121C ADIPOR1 SLC35D1 PTPRF PHF12 EEF1B2 SLC15A4 ACSL4 PLPPR2 CDC23 COG8 SAMD4A CDT1 CDS2 YME1L1 MPP2 FBXW5 ZNFX1 TTC38 LARS1 COPS7B PLP2 NCOA4 UBFD1 CHCHD2 TBL1XR1 ZNF501 MDH2 SLC7A1 BRD4 DNAJC9 KXD1 GTF3C2 KNL1 NF2 SAV1 GGCX RNF111 PTPRK SLC41A2 DYRK1B BSCL2 TMCO6 ZFHX4 TOMM70 SLF2 AGPAT2 SRSF1 TRIP10 MTDH MAT2A TMEM63A TDP2 UQCRH RIC1 THY1 MYADM HMGN4 MMACHC PHLDA3 BACH1 HACL2 ERGIC3 GAN PAQR3 PDS5B RPUSD1 FAM193B KRT18 PDK3 UHRF2 MMGT1 BAG4 PRRC1 RC3H2 ZNF770 TRIM11 COL1A2 PLOD1 ESYT1 FNIP1 MED24 OBSL1 SLC35F5 P3H4 PEG10 ISLR CDON BUD23 RPS12 CNOT6L CCND2 COG3 AFDN MSH3 PUM2 SERPINB2 HSPG2 POLR1C N4BP2 YIPF3 DR1 GLCE EFR3A MBNL2 PCMT1 DGKE TMEM50A CYP2S1 LRFN1 RNF138 SLC68A1 PSMD14 TIRAP BABAM2 ICMT ZC3H13 IFI6 LLGL1 STK35 GUCD1 SELENOM NEMF CARMIL1 UBN2 EXOC2 ARPC1B FBXO28 MLLT1 GRSF1 TNKS ABCB1 EPB41L1 SNRPN DUS4L MTCH2 ETFRF1 KLHL18 RIC8A ZBTB33 KRTCAP2 LSR BLVRB EML4 GALNT1 SLC47A1 MYH10 ATP2A2 RAB11FIP2 DOT1L NDUFS2 ZBTB7A NAA25 LIMS1 SSRP1 NBEA PEX6 FGFR3 PAK2 FAM135A USP19 CTHRC1 IPCEF1 GUF1 PPP2R2D TLN1 SMC3 IST1 GPBP1L1 FBXO38 CYP2C18 SLC44A1 PLXND1 TOR1A TRMT112 WDR26 HYOU1 COX10 CHD9 AKAP11 AKAP12 RHOBTB3 CD99L2 SLC39A10 NUMB USP1 SRGAP1 ZEB1 EME2 STC2 CACUL1 VAMP8 ARFGAP3 ITPR3 EIF2B1 CRIM1 RPS25 PPWD1 SEL1L VEGFA TTN BAZ1B NIPSNAP1 NR2F6 IRAK1 RASA2 AMBP PLBD2 ELF2 PPP4R1 ARIH1 QSOX1 PTAR1 GIMAP1-GIMAP5 PHACTR4 AGAP1 KHDC4 GTPBP1 RPS6KA3 HIF1AN SLC29A1 ZNF580 KATNAL1 UBE4B LATS2 TRAPPC14 CLNS1A OSBP CDC25B CLCN3 TM7SF3 PPP4R3B HSPA2 AKT1S1 TSPYL2 BTBD3 TMEM87B ADSS2 DNMBP FBLIM1 MCL1 USP22 PIM3 AGFG1 COMT AMMECR1L KIF3B SEH1L HSPB6 CEMIP2 RGS3 ACTR1A SELENON ATP1B1 SACS PSMC2 SLC16A3 SUN1 SERINC3 MMS19 QNG1 SLC25A17 CEP20 IGF2R CHMP1A AFF4 DSG2 DCAF7 TTC17 CYFIP1 PLAA TMTC1 TRAP1 BLTP3A RPL38 RCOR1 SETX KRT19 C12orf57 NAB1 LARP4 MAPK6 NMD3 PTPN14 RNF123 CAMTA2 BCAP31 MACC1 LAMC1 RBMS1 ORMDL3 BTRC MELK WNT5A INTS7 USO1 IDH3B KIRREL1 ZNF621 HECTD4 BRAT1 FBN2 LAPTM4B AZIN1 LMBR1L CDK5RAP1 SUCLG1 FHIP2A TOR3A AFAP1 TMEM41B RNF10 TMCC1 CIAPIN1 TBC1D25 MYO5A ARPC1A CYP51A1 MDM4 MAPK1 RIN2 SYT14 RUSC2 PTK2B COQ5 MOV10 TFPI FUBP1 POLR3D SDC4 PPP1CA BTG2 GOLGA7 DHX9 TBC1D10B UBP1 SLC1A5 CASK YOD1 CDC37L1 SDHA WIPI2 DYNC1LI2 SNX17 ASNS RBL1 RRP1B PTK2 DOCK3 PPP1R2 TASOR2 MGAT2 ELK3 CLIP3 RGPD6 VTI1A FAT1 PRRC2C RANBP2 H1-2 RGPD8 KIF1A HMBS AMBRA1 ATP5F1A SLC4A2 DUSP16 ACTG1 COPE LAMB1 RPS14 ALDOA PRPS2 PHTF2 ANP32E OAS3 ALDH1A3 PSMD4 EXOC7 TRPV2 ZNF585A SMAD2 SEMA6D SEC23A INPP1 QSER1 PHLDA1 WDR83OS TMEM41A SPTLC2 COL3A1 KIF2A SEMA6B RPL14 ATP8B2 THRAP3 STYX HSPH1 AVL9 GMPR2 INTS11 NACC1 TTPAL STRIP1 DAP3 WDR89 EVI5 TUBG1 VMP1 FXR2 SQOR AGO1 LMAN1 PXN HPCAL1 ZSWIM1 TES ZER1 DCAF1 OTUD4 CA12 CD48 SMAD5 TPRG1L JOSD1 CNN3 MAFG CDC42EP2 A1CF ABCB9 CCND1 ARFGEF2 ZC3H11A IVD RMND1 CEMIP CAMKK2 TMED7 MESD TCF25 BCAP29 MMP1 TACC1 PPP6R3 TLK1 LRP10 PDHX TOMM20 SUMO3 CHD3 TFAP4 FBXL18 OS9 TMED2 DEPP1 SMARCAD1 AUP1 CFLAR COL8A1 RASAL2 UBTD1 ENTR1 C11orf68 ANKRD27 SORL1 H2BC11 ZBTB44 GPAM MYO1C IQGAP1 RGPD4 SLC5A3 DDB1 TCP1 TM9SF2 LTBP1 HDGF UAP1L1 SUPT16H ANXA5 SRPK1 RAF1 TACO1 TAF9B GOSR1 KCNK5 GLG1 PDE10A PLA2G15 TP53BP2 APOB CD164 TMEM63B PPFIBP1 CTNND1 COPG1 LSM7 LONP2 PSD3 PRKCE HK1 ATP6V0A2 SLC39A9 CLTC ACACA NBR1 MFSD12 TUFT1 CDK17 RAP1GDS1 WBP1L TATDN2 ZNF622 TAOK2 PGAP6 DDX41 ABCD3 CNOT1 MAP4 SLC1A2 WWP1 LTBP2 AKAP9 TNPO1 PYM1 LIG3 EXOSC2 SLC66A1 MSL1 ALDH3B1 ILRUN LIN28B GID8 PSMD7 DHX33 TEAD1 MYO1G BZW1 CERCAM FAT4 PLEC GPR176 UBE3A ANKRD36B ATF6 BLCAP RBM33 GOLGA3 SUPT6H AGPAT5 GALC IGFBP6 NDST2 TADA2B CD46 CLU APMAP KMT2E CDK14 FURIN ARHGEF11 TLE4 BCS1L HNRNPUL1 PRPF8 RIMKLB ANXA7 NCLN TFCP2 OGDH PDCD11 HIPK2 CCNT1 CPNE1 SETD5 PABPC4 GLT1D1 RAD54L TARS2 HMGB3 PHF20 C2orf15 SLC12A8 MRPL3 MRI1 ILF3 POLR1F ATP6V1H FAM199X CAMSAP1 SH3BP2 TRPM4 SYNE1 ITPRIPL2 FAM219B CHD4 LRP4 DUS1L SURF4 ATG14 TRIM44 STAU1 SLC25A6 HSPA9 CTSZ NIPA2 SLC11A2 ZNF507 WDR75 INSR SLC25A36 ITSN2 CHMP4B MAPRE1 LRIG1 CHST3 RBSN MYC EIF6 UTRN ADAM15 BBX GCC1 SNAPC4 FANCA CELSR1 CD320 AFG3L2 WDR18 INTS1 LCOR DHRS13 ENG SFPQ CCDC127 TMEM138 TARBP1 BRMS1 REV1 ADCY9 NCEH1 CMTR1 PGS1 PRDM2 SYT1 IGHMBP2 HEATR6 RAB10 UBE3C HOXC11 PDPR SLC22A17 KIAA2013 GTF2I SNX6 STK17A ELF4 POMK VWF ACTN1 FBLN2 FASTK MAP2K7 SMURF1 ARHGEF9 NOL9 ALPK3 TMEM109 ADGRE2 ENGASE FADS3 MADD SEMA4D TMTC4 TMEM181 DCHS1 RPL28 FXR1 POLR3A PC ENO2 MED1 SUPV3L1 SLC39A4 PKD1 MMD PCNX1 TRAM1 RNF114 AP2A1 SYMPK ENTREP3 GEMIN4 PIK3R2 TPR CCNE1 NCOA3 RUSC1 ANKRD52
Column: pone.0311130.s007.xlsx-miR-497-5p-circRNA-Unnamed_3

Paper: PMC11567522 (part 2 of 2)
